Source: Rummagene, which extracts columns of genes from supplementary tables. Genes are given as human symbols even where the study used another organism, and not in the table's order.

Genes (8): MAP2K6 MAP2K7 MAP3K10 MAP3K12 MAP3K15 MAP3K4 MAP3K7 MAP4K3
Column: ppat.1009917.s014.xlsx-Quantitative_phosphoproteomic-Unnamed_19
Caption: 846 proteins were identified. We found that 716 phospho-peptides from 547 proteins were quantifiable (**S5 Table**)  The final identified phosphorylated polypeptide sequences in the quantitative phosphoproteomic analysis.The polypeptides of MAPK proteins have been marked out in the right side of the table.(XLSX)  Click here for additional data file

Genes (18): ABCB1 ABCC1 ABCC2 ABCC3 ABCG1 MAP2K1 MAP2K4 MAP2K6 MAP2K7 MAP3K10 MAP3K12 MAP3K15 MAP3K4 MAP3K7 MAP4K3 MAP4K4 MAPK15 MAPK8
Column: ppat.1009917.s012.docx-0-Genes
Caption: with the Primer Premier 5.0 software (Premier Biosoft) to clone their full-length cDNA sequences (**S3 Table**)  Primers used in this study.(DOCX)  Click here for additional data file

Genes (13): MAP2K1 MAP2K4 MAP2K6 MAP2K7 MAP3K10 MAP3K12 MAP3K15 MAP3K4 MAP3K7 MAP4K3 MAP4K4 MAPK15 MAPK8
Column: ppat.1009917.s015.xlsx-figure_1D-The_relative_expression_levels_of_MAPK_cascade_genes_in_midgut_tissues_of_fourth-instar_P_xylostella_larvae_from_the_different_strains
Caption: raw data of the figures and statistical analyses in this study are provided in **S1 Data**  Raw data used in the figures and statistical analyses.(XLSX)  Click here for additional data file

Paper: PMC8452011
